Paper: PMC10809421
Gene lists read by software from the paper's tables and supplementary files (Rummagene). Names were converted to human gene symbols, whatever the organism studied; row order is not kept.

Column: ct3c01164_si_001.pdf-8-Cluster
Genes (6): C2, C3, C4A, C5, C6, C7

Column: ct3c01164_si_001.pdf-11-Cluster
Genes (5): C2, C3, C4A, C5, C6
